Paper: PMC9201070
Source: Rummagene, which extracts columns of genes from supplementary tables. Genes are given as human symbols even where the study used another organism, and not in the table's order.

Column: Table_1.xlsx-Table_S3-Differentially_expressed_senescence-related_genes_in_TCGA-KIRC_p_0_05
Caption: nine senescence-related genes (i.e., P3H1, PROX1, HJURP, HK3, CDKN1A, AR, VENTX, MAGOHB, and MAP2K6; **Table S4**)  Features and corresponding coefficients for the generation of the senescence score  Click here for additional data file
Genes (204): AAK1, ABI3, ACLY, ADCK5, AGT, ALOX15B, AR, ARPC1B, ASF1A, ASPH, ATF7IP, ATM, AURKA, AXL, BAG3, BCL6, BHLHE40, BLVRA, BRCA1, BRD7, BTG3, CAV1, CAVIN1, CBX8, CCND1, CDK1, CDK18, CDK2AP1, CDK6, CDKN1A, CDKN1B, CDKN1C, CDKN2A, CDKN2AIP, CDKN2B, CEBPB, CENPA, CHEK1, CKB, CPEB1, CTNNAL1, DDB2, DHCR24, DHX9, DLX2, DPY30, DUSP16, DUSP3, E2F1, EHF, ENDOG, EPHA3, ERRFI1, ETS1, ETS2, EZH2, FASTK, FBXO31, FOS, FOXM1, FXR1, G6PD, GAPDH, GLB1, GNG11, GRK6, HDAC1, HDAC4, HEPACAM, HJURP, HK3, HRAS, HSPB2, ID1, ID4, IFNG, IGFBP1, IGFBP3, IGFBP5, ING2, IRF3, IRF5, IRF7, ITGB4, ITPK1, ITPKB, KCNJ12, KL, KSR2, LEO1, LGALS3, LIMA1, LIMK1, MAD2L1, MAGOH, MAGOHB, MAP2K2, MAP2K6, MAP2K7, MAP3K6, MAP4K1, MAPK12, MAPKAPK5, MAST1, MATK, MCRS1, MDH1, MECP2, MMP9, MOB3A, MORC3, MVK, MXD4, MYC, MYLK, NDRG1, NEK1, NEK4, NEK6, NFE2L2, NOTCH3, NOX4, NR2E1, NTN4, P3H1, PAK4, PATZ1, PBRM1, PCGF2, PDCD10, PDIK1L, PDPK1, PEBP1, PEX19, PIAS4, PIK3C2A, PIK3R5, PKM, PLA2R1, PML, PNPT1, POT1, POU5F1, PPM1B, PPM1D, PRKCD, PRKCH, PRMT6, PROX1, PSMB5, PTTG1, RAD21, RAF1, RB1, RBP2, RBX1, RPS6KA6, RSL1D1, RUNX1, RUVBL2, SELENOH, SENP1, SERPINE1, SIN3B, SIRT6, SIX1, SLC13A3, SLC16A7, SMARCA4, SMARCB1, SNAI1, SOD1, SOX5, SP1, SPIN1, SREBF1, SUPT5H, SYK, TACC3, TERT, TFAP4, TFDP1, TGFB1I1, TLR3, TMSB4X, TNFSF13, TNFSF15, TOP1, TP53, TP63, TRIM28, TRPM8, TXN, TXNIP, TYK2, UBTD1, VEGFA, VENTX, WNT2, WT1, WWP1, XAF1, YAP1, YPEL3

Column: Table_1.xlsx-Table_S4-Parameters_and_coef_identified_by_adpative_lasso_regression
Genes (9): AR, CDKN1A, HJURP, HK3, MAGOHB, MAP2K6, P3H1, PROX1, VENTX
